Gene lists read by software from the paper's tables and supplementary files (Rummagene). Names were converted to human gene symbols, whatever the organism studied; row order is not kept.

Genes (50): POLL SACK1H GIN1 NFIL3 MTMR14 RASA1 MAP3K3 UBA3 ABCA10 CMC1 NOB1 KLRG1 NDUFS5 RHBDD2 PTBP2 PTPRU CDK5RAP2 NFIC OSBPL3 ADAMTS1 CDPF1 SRD5A1 ERCC6L2 CCDC78 HSD17B10 SLC13A3 UTP18 MRPL53 XPO1 FLNB METTL25B TMC3 MINDY1 MICOS13 SRF ZNF141 LDAH RBPMS SLC7A6 PSMA4 NKX2-8 CTNNA1 BAZ1B MTPN FOXK1 ALDH4A1 GNB4 CENPS ACTL6A AP4B1
Column: CAS-115-2947-s001.pdf-216-FAT1

Genes (45): DHRS1 PINK1 AMIGO1 HERPUD2 SLC22A31 MTMR1 PRPF38B KLC2 SLC15A2 MYO1B GGA1 MED8 FLG SNX25 RHOQ MRPL50 LMCD1 GPR160 ZSWIM1 DMC1 SLC18A2 TTC9C DUSP12 CLGN FKBP1B PTPRN ANKEF1 IP6K1 CNOT10 LRRC42 USP16 DPF2 ZSCAN18 KLHDC2 BGN PTPN21 FZD9 NAT9 PIR CD19 SAGE1 ARL15 ADCK2 DNAAF2 KATNBL1
Column: CAS-115-2947-s001.pdf-217-NBN

Genes (43): TRIM74 ZCCHC9 TAF5 NLGN4X ASXL3 ZNF30 TBC1D9B CMSS1 SLC25A4 DUSP8 GPR35 HINT2 ZDHHC14 OBSCN MORN4 MMAB ZNF839 ZSCAN25 DZANK1 GLTP SLC5A4 NELFA EXOSC9 HSD11B2 RNFT1 LRP8 UXT SNRPN SNUPN LDLRAP1 CREB3L1 ZNF599 CTRL GLO1 AASDH TXNL4A RAB33A SHLD2 KIF5A RNF103 HEATR5B H4C15 COMMD1
Column: CAS-115-2947-s001.pdf-218-POLR2M

Genes (42): MAP2K5 HPF1 SETD9 NKAIN1 USP7 GART ZNF285 RIC8B CCDC61 IPO9 VPS9D1 VAC14 AKAP8L RALGAPA1 AR SFXN5 INCENP C7orf57 TUBA1A MAPK6 RPL28 C3orf38 FAM222A POLR1G WDR43 MRPL28 RFTN2 NAALADL1 ARHGEF40 RGS10 ZFAND4 DAPP1 AVEN SERTAD4 RNF214 PIGK COPS4 NAXE MGRN1 BTN3A1 NPR2 C17orf67
Column: CAS-115-2947-s001.pdf-219-TBC1D13

Genes (41): MTMR2 EFCAB7 MAGOHB ELOVL3 TPBG STBD1 RBM6 SF3A3 TMC6 PGLS CEP135 AKAP6 MRPL55 HCN2 PLBD1 GTPBP2 HDAC5 SLC49A3 SPDYA DXO WARS1 NOG PPP1R3D SESN3 ZNF283 RPH3AL NUDT7 PPP1R7 KCNIP2 TMEM198 NFYA SRFBP1 MPND ZNF212 SMIM24 EFNA5 UAP1 SPATA2L ZYX WEE1 PAPSS1
Column: CAS-115-2947-s001.pdf-220-CHAF1B

Genes (45): PLEKHO1 METTL26 PAWR ZDHHC13 ZNF71 TCP1 PRRG1 TVP23B FBXW2 EGFL6 REL GET1 GCNT2 ZNF57 TMPRSS9 KANTR TTLL4 ZNF461 NLRX1 ZDHHC3 RBM34 BRD2 LGR4 NME2 HPCA ANPEP VSTM2L CHGA SERBP1 ATIC SVIL MAD1L1 TRIR ERAL1 RAI1 PLEKHF1 NEMP1 ING4 C19orf47 HIPK2 INAFM2 WFIKKN1 HLA-F TMOD3 ZNF33A
Column: CAS-115-2947-s001.pdf-221-LOC28544

Genes (48): RNF135 SLC6A17 BZW1 SPATA33 YPEL2 ROCK2 RAB10 DPP3 LIN52 CPAP LUM H2AC13 PELO ZC2HC1C ZNF718 ANKRD20A1 TNPO1 PHAF1 RNF25 LRRIQ3 RASA4B ZNF695 KAT2B MFF TBX2 DENND5A ATG9A SDR42E1 VEGFB ORMDL3 BCLAF1 PHF13 NTPCR LRATD1 PHF20 PPM1L RING1 TMEM17 GEM RAB3IL1 MCAT GEMIN6 GPC2 EDA TNFSF9 ZNF317 CCR10 FLYWCH2
Column: CAS-115-2947-s001.pdf-222-RALBP1

Genes (46): AP1S2 SPG21 COL3A1 MTBP CBFB EBLN2 FBXO6 CRYGS PPIC ZNG1A TRIM25 SWT1 NUP214 R3HDM4 USP13 WWC1 MAGEF1 GLRX2 SEMA3F CAPNS1 FAM135A CPLANE2 RET CHORDC1 TMEM203 POTEE ARFGEF3 SRP19 ULBP1 HDAC2 SFRP2 GINM1 ANAPC4 IARS2 WDR97 CNTN4 PHYKPL PAM16 MTSS1 CARM1 PROZ ANKLE1 IP6K2 EPHX3 KGD4 IL1RAP
Column: CAS-115-2947-s001.pdf-223-SEPTIN7P

Genes (51): KIRREL1 CDKN2B RREB1 MAGEA1 IGFBP7 SAMD1 ANKHD1 NUP98 CEBPA ZNF324 MFSD2A NTRK2 LIN54 TZMP1 TWIST1 IKBIP WNK3 PPFIBP2 RUBCN BAIAP2L2 C1QTNF3 RASGRP2 LRRC8C RAB8A EML5 PPTC7 EPHB1 CARD14 HCN3 ITPKA STIL GPHRB INTS6L CARMIL2 CHURC1 GTF2A2 ADGRD1 PPP1R14B NPC1 TMEM151A PRKCSH TRIP10 SLITRK3 COL7A1 PITPNC1 ZFYVE28 ISL1 PGAP2 NUDT8 TXNDC11 GPKOW
Column: CAS-115-2947-s001.pdf-224-CCDC97

Genes (39): DCBLD1 ADSL DNAJC5 PAQR5 RUNDC1 PNMA3 KRABD2 SEPTIN8 RPP25L DDT IVD POPDC1 TMEM52 CNBD2 LIN28A OGG1 SCAF1 SRSF6 SLC25A5 ID2 ZNF619 NDUFAF2 WNT2B GALNT14 ARRB1 INTS15 DTD1 GLUD2 B4GALNT1 WDR45 KIF16B P2RX4 MFAP3 NEFL UBA52 CSE1L FHIP1B SLC25A33 RASL10B
Column: CAS-115-2947-s001.pdf-225-SEPTIN9

Genes (45): B3GAT3 PPM1K PKD1L2 TADA3 ALG2 SYNE2 AKTIP COPZ1 AJM1 SPOCK1 KRI1 MTCH2 XPOT RSPH3 CDK11A LRRC37A CTAG2 CWC25 ZNF609 SLC7A11 PSEN1 ELP3 SRP9 POGLUT2 CANX ME3 SFI1 ZEB2 ZNF69 CFAP184 ANKRA2 NGRN OLFM3 KICS2 ADHFE1 VPS51 COL8A1 RBM41 SMPD3 PTPRZ1 DYRK1B ZFP14 DNAJC8 APBB3 TMEM145
Column: CAS-115-2947-s001.pdf-226-ODAD2

Genes (41): DNASE1 PTPRH PHRF1 EHD3 TERT UBALD2 ELAPOR2 CIMAP3 PEAK1 ZNF845 SOD2 DCAF16 RNASEH1 NOL10 DOCK8 DRC10 SDCCAG8 PPHLN1 XKR4 WDR19 NES COQ2 CALU THRAP3 TRIM16 MATN2 SAYSD1 RAP1B CIBAR1 PTGES3L AK2 POU4F1 GPR108 ZFAND2B CDC42EP4 UGT8 MORC4 ZNF407 ZNF165 EOMES STIP1
Column: CAS-115-2947-s001.pdf-227-LINC00537

Genes (45): CLIP1 SPATA17 GPR27 CCM2 MIIP LRP6 PI4K2A ANXA4 ECHDC1 RNF44 GPR75 FGF1 PNMA8A HSD3B7 EPN3 BTBD9 TESK2 PLEKHA1 MAP1LC3A OFD1 SLC25A25 LPCAT2 ASB13 ZZEF1 CREB5 BMPR1A MYC DMRTA2 MPV17L SLC38A4 ZMYND19 CAP1 DCUN1D2 DPYSL3 TRAF3IP2 UHRF2 MGAT5B CEP152 CHST3 OTX1 PINLYP ZNF618 TNK2 RPS6KA5 DUSP2
Column: CAS-115-2947-s001.pdf-228-METTL27

Genes (44): LMTK1 ZNF738 VEZT MAST2 RPS23 TPM3 BCAS1 CROT LHX2 PUS3 CCDC87 ID1 GRIP1 KCNN2 DGUOK PGAP6 PCTP CEP15 P2RY2 NSMCE3 NAA60 CTDSPL PIK3CD IFNGR1 APOBEC3G RAE1 TOX MCU NPR3 ENKD1 SRP14 STK11 CYP20A1 LRRC37B SPAG1 MDC1 RBM42 H2AC17 ZNF658 VBP1 STXBP3 PTK2B RPL27 STRN4
Column: CAS-115-2947-s001.pdf-229-CPS1

Genes (38): RPUSD3 VASH2 JUP TRMT61B CPLX2 FRRS1 GGT1 ZNF92 NEIL2 GALE DLGAP2 CELSR2 NNAT USP49 PELP1 KIF26A DUSP9 EFNA3 MGAT5 NUP50 PCGF6 ZBTB42 KHDRBS1 SENP1 HPS4 IK CCDC112 COL4A5 LYPD6B CDH1 MYBPC2 CCDC171 DOP1A SLC35F1 PKD2 METTL6 CDC42SE2 ZBTB20
Column: CAS-115-2947-s001.pdf-230-PRPS1P2

Genes (39): CASP9 SERPINE3 NUP133 ZCCHC14 PRKAR1B SERINC1 VPS25 TRMT2B ECPAS SGPP2 NUDT16 DDX31 HDAC4 TCP11L2 CALCA C20orf204 RHOC MMP2 ALG5 WDR33 ZNF571 NPNT CMTM1 PYROXD1 KANSL3 KCNH8 CNKSR1 TMEM41B IQGAP1 ANP32B ZNF582 JAGN1 IPO11 ABCC3 TRIP11 BPNT2 SLC6A12 MKRN3 CORO1C
Column: CAS-115-2947-s001.pdf-231-CYP4F31P

Genes (41): DENND5B ITGB1BP1 DYNC1I2 TMEM54 CCDC138 EPB41L1 ZNF473 CCDC7 YBX3 HMGN5 MAGED2 SPPL3 CPE PLEKHH3 DGCR6L ZNF730 EMD DENND1A TTC31 ILDR2 WDR27 SF3B6 GNL1 TBCA COBL RPUSD2 GNRH2 GASK1A CLEC16A CACNB1 TMEM268 SPG11 TAPT1 PRRT2 NR1H4 ADA ACTR5 FBLIM1 FBXL22 ARMH4 GORAB
Column: CAS-115-2947-s001.pdf-232-ITGA1

Genes (45): PSMD11 TALDO1 PDCL3 BCL11A HP1BP3 CHMP2B HTATSF1 ZMYM1 MUC4 SDR39U1 PSMF1 CLDN11 RGS19 EIF4H AGK ISCA2 CBR1 PRELID3A POM121 INKA2 GCLC CAVIN4 ZNF844 FUT9 ZNF318 DOT1L SLX4 LVRN SLC30A5 COA7 NEK6 PHF24 OBI1 ODF2L RFXANK CACNG8 TGDS UPF3B KYAT1 SF3B1 ANO6 FAM50B SHMT1 TJP2 TNFRSF21
Column: CAS-115-2947-s001.pdf-233-INTS10

Genes (39): PSMD6 GLRX5 SH3YL1 CHERP TTC7A ZNF493 SLC9A2 TMEM70 TRIOBP UPK1A SCNN1D SEC16A SPATA7 CC2D2A ALKBH4 CCN3 DYNC1LI1 POLR1B STOX2 SUGT1 SLC30A6 SMCHD1 DSE METTL23 SLC22A23 SYT7 NDRG1 CDC23 MNAT1 AP1S3 CIITA GLIPR1 CDH22 RNF207 WDR86 TK2 POLR3C FSIP2 SENP8
Column: CAS-115-2947-s001.pdf-234-MRPL22

Genes (41): BAG3 ASH2L SGSM2 NKX2-1 ROPN1L DNAJB14 SLC27A1 TUFT1 RRP36 TMTC3 CCDC34 HDAC1 FNDC10 NUP205 MGP HK1 GALR2 LUC7L3 NUDT22 GPRIN1 TSPEAR MYO5B KIAA0319L HDLBP NDOR1 PLXNA4 VRK3 RELL2 SFT2D2 PPP1R14B PABIR2 MARS2 CEP85 CAMK2N1 C15orf61 WASF2 HEATR1 HSD11B1L LRCH3 HSPA9 ZNF124
Column: CAS-115-2947-s001.pdf-235-LYRM9

Genes (49): RRP15 TRIM7 RAB28 NCOA2 USP39 ZDHHC15 ZNF772 TRPV1 P3H4 MAPK11 CA4 FCHO1 MEI1 MECP2 RAMAC ANKRD20A1 STAG3 TSSC4 SCART1 SHANK3 LZTS2 TMEM38A B4GALNT3 NOL4L MAP7D2 NAA15 MTPAP ZNF85 SLC37A4 ADAMTS1 P4HTM PALLD NOS3 MTMR12 DDX53 AMBRA1 DHRS13 PDIK1L DENND4A RIOK1 IFT122 GAREM2 PICK1 POPDC3 TAF8 MTA2 SUGP1 REEP6 IRF2BP1
Column: CAS-115-2947-s001.pdf-236-ALG1L8P

Genes (40): PPP1R35 PGGT1B MOSPD3 PRDM6 PHTF2 SARS1 AATF GPIHBP1 ZNF319 RADIL ARMC12 DIS3L UQCRHL GPSM1 PMM2 PWWP2A PHETA1 DYRK4 NIPAL3 HNRNPF SNRNP48 CCDC22 TBC1D3L ARHGEF10 EPHA7 DYNLT3 PPP1R14B LYRM4 ITGAV DENND3 ZMPSTE24 TAF2 ALKBH1 NPC1L1 SEMA6B ZNF101 TRIM9 C9orf40 ANKRD16 AREL1
Column: CAS-115-2947-s001.pdf-237-RARB

Genes (45): TNFSF4 FAM13B SMIM22 FCSK AKIP1 DENND6B UBQLN2 URB1 ZNF391 WDR25 C1QTNF6 NEK5 HSD17B1 STKLD1 HACD1 IER5L SLC44A2 ITPRIPL2 LETM2 RNF185 PITPNM3 COPS5 YRDC C1R MPZL3 ELAVL2 RAD51 VWA1 CAP2 ADIPOR2 KHDC4 TMEM192 SEPHS1 C8orf76 CSMD3 TLE1 NFASC ARHGEF9 TNRC6B H2BC4 RPGR PEX5L KBTBD8 ZBED11 SHTN1
Column: CAS-115-2947-s001.pdf-238-DCP1B

Genes (44): ZNF613 TPRG1L NEK3 PREB PFKM SYAP1 IFNAR1 RAB7A CLEC2D WBP2 NOL11 KLHL25 ANKRD49 RINT1 DNASE1L1 CLIC4 PRIM1 SYT17 FITM2 SLC25A15 STX1A ZNF347 CALM1 C1GALT1 TIMM23B DNAAF1 LRRC61 TAPBPL FAM169A FLRT1 STARD9 OSBPL2 GCNA GLT8D2 SSTR2 BST2 QTGAL MTMR11 NCOA4 PKP2 FCF1 SYNE1 UBOX5 ITPRIPL1
Column: CAS-115-2947-s001.pdf-239-THAP4

Genes (46): BMP8A SURF6 XPA PTGER4 FIBCD1 NEK11 GALNT18 NEK10 NUDT4 TP53BP1 SUPT20H HARBI1 RPP38 LIMCH1 KIF3C DHRS4L2 TTLL12 ZNF592 C1QTNF12 CPSF6 TMED10 RNF32 TDRD6 C14orf93 STAC3 BCAT1 ATP6AP2 S1PR5 VMAC NBPF12 DLG2 BCOR SIX5 TRIM11 TATDN3 GLTPD2 SLF2 ZNF415 PLPP7 TMEM116 ZNF879 CHST5 DPY30 TENM1 SLC46A2 OPN3
Column: CAS-115-2947-s001.pdf-240-ZFX

Genes (47): NCOA7 STK17B CNTNAP3 TLE7 B4GALT7 PSME2 ZNF135 TP53I11 C2CD3 CMBL SCUBE3 DNAH10 PANK2 MED31 RFXAP ETNK1 LIMK1 RBM47 ZNF775 CFAP44 DNAJA4 NUDT19 PRR3 SLC25A3 HEBP1 GGA3 MAP3K10 ARL10 CCNJ HDAC11 WDR20 TMEM143 CXCL16 FAM131C SMU1 PABPC3 RNF169 KDM4D TOE1 GORASP1 CASC3 NCS1 FAM178B WRAP73 MATK IFITM2 PPP3CC
Column: CAS-115-2947-s001.pdf-241-PRDM7

Genes (47): ALDH9A1 LRRC3 ZNF98 MRPL47 KAZN ZNF865 CRLS1 MEIOC RIOX2 MTRFR ZNF600 KAT8 CD99L2 ASGR1 RPS12 TSTD2 DET1 CASP2 ZMYM5 NPAS2 IAH1 SMUG1 ADAP1 CEBPZ TSPAN14 FOXA3 PCNX1 CAPS ZNF671 CEBPB BLOC1S2 ADARB1 CPSF2 DBNL DCLK2 SLC66A3 PEX19 ABHD10 GRIK4 APOM HERPUD1 KRABD4 ZNF358 HSD17B3 CCND1 WDFY1 THEM4
Column: CAS-115-2947-s001.pdf-242-FLRT3

Genes (51): PPP2R3C ASAP2 THOC3 NPIPB9 NEFM MAX AJUBA TCL1A NAA11 MSLN SF1 LRRC73 MRPL16 FBXO43 SMC6 ZNF384 ABL1 GUCY1B1 DNAAF19 RGS17 TCF20 OSGEP MPV17L2 CDK18 ABCC1 CSTF2T SERGEF SMOX SPMIP4 PCSK5 EIF3A NAP1L3 HASPIN ZNF776 DNAAF10 ACER2 JAG1 ATP2B4 MED27 CHST13 NDUFAF6 RWDD3 SLITRK1 HNRNPDL CCNYL1 FGF14 ELMO3 ZNF546 DRD4 PTGR3 FOXN3
Column: CAS-115-2947-s001.pdf-243-LOC11226

Genes (48): VPS11 DNAJC16 TFAP2A RNF40 ZNF576 ITIH4 CHST8 IFFO2 RBM28 FKBP1A PIK3R3 GNB3 PRRX1 SP9 MRPL34 FGF18 EGFL7 HOXB4 FES STYXL1 GUK1 MAGEA10 KCNMB4 TKTL1 ZNF563 PPIL2 NELL2 SMG6 EXOSC3 SLC7A10 DTWD2 PEX14 TMEM150A IGFL4 FBXO25 TIA1 CYB561D1 GRID2 GORASP2 ZMIZ1 ARHGEF2 CPNE4 VIPR2 NRIP3 ESYT1 GRB10 MAP10 CCDC136
Column: CAS-115-2947-s001.pdf-244-JMJD1C

Genes (45): FYRD1 RAPGEF3 DSG2 RABL2B RASGRP3 OAZ2 SF3A1 RGS20 TTLL11 MAPRE3 CCDC28B FCHO2 SMIM38 IDE NRBP2 MRPL33 RERG CFAP206 CCND3 GPC3 PSAT1 MTHFD1 C2CD2L ATP6V1F ZNF138 SIAE PIDD1 IQCH NBPF26 NXPE3 UBL7 TRIM8 ARHGAP28 TST RRS1 MMP24OS PNPLA2 HHIP STPG1 ARHGAP19 MFHAS1 ZNF717 PFKL EGFLAM HINT3
Column: CAS-115-2947-s001.pdf-245-VPS13C

Genes (43): BTRC LLGL2 MTERF3 NPAS3 CHPF2 KLHDC1 GSPT1 C17orf113 ATP9A MEGF8 DIP2A LACTB2 SUCLA2 MCTS1 TRUB1 UROS PCGF3 LY6K ARMCX1 GPR173 WIPI1 HTR6 CCDC69 HYLS1 ELFN1 TOP6BL GRM1 SEPTIN5 COPZ2 GAS6 TTN CD99 RARA YLPM1 MME TNFSF13 PKIB ERC2 MMS22L G6PC3 PWP1 MRPS18B CHCHD6
Column: CAS-115-2947-s001.pdf-246-TACC2

Genes (40): COLQ SET ABHD18 REEP2 AFMID HSPA6 NUTM2E ANKDD1A ALKBH3 SLC25A30 LAT DNAJC10 COPS8 PLTP TBX6 BAG5 OR8A1 MEPCE ZNF697 AHDC1 CLDN1 BRD9 ZNF345 MAFG LRRC40 RBM17 SNX21 CFAP119 URB2 AIFM3 TMTC1 ZC3H18 OTUD5 PARP1 TAF4B TOP1 ANKRD20A1 ADAM17 FERRY3 CUL4A
Column: CAS-115-2947-s001.pdf-247-USP48

Genes (45): UBE2D4 MOCS3 PCMTD2 TOMM40L GNAT2 ZNF614 PPP6R3 CTC1 FAM217B LSM10 PDCD5 CA2 GAS2L3 BLOC1S3 BIN1 CSAG2 LYG1 POLR2H RDH11 IQSEC2 RWDD2B SAC3D1 PSMC6 GPR37 SUMO1 CRYBG2 TFIP11 CRNKL1 SENP5 NME7 COX18 EPHA4 GTF2H2 NOMO1 THRB ZFP2 NUDT2 ZNF783 CRPPA PHTF1 MRPL49 ZFAT ZNF525 ZPR1 CFAP251
Column: CAS-115-2947-s001.pdf-248-HAUS6

Genes (41): PPARD KIF15 ACADVL IGBP1C TSHZ1 COMMD6 GRIPAP1 GEN1 ZDHHC18 RFX5 SSR3 ZNF90 EIF1AX HOXC8 ZNG1B RPLP2 CPSF4 RABL2A CLDN7 NBPF6 SINHCAF NINL ALMS1 PSMG3 CSDC2 KALRN ATF7IP2 ELL3 RBMXL1 ERRFI1 ZFP41 NONO RELA SLC35E3 CNOT9 SLC9D1 PNMA8C AP5B1 KATNAL1 CLIP2 SDHD
Column: CAS-115-2947-s001.pdf-249-PIP4K2C

Genes (49): PHACTR4 BMP2K DCLRE1C MCMDC2 MIEF1 TGFBR1 DPY19L1 DENND2C PDRG1 ALPL UBE4A FRS3 HDGFL3 TESMIN ZNF383 COX7A2 STAM2 ELMOD1 TUSC1 SLC25A53 VAMP7 IL21R FKTN PIGA YAF2 MRPL9 PXK LMNTD1 ARHGAP27 MTRES1 PCBP1 CRYBG3 GPR137C YIPF5 TMEM218 MACF1 ETV5 DCLK1 AOX1 TM2D3 HNRNPA1 KCMF1 KCTD18 ADGRE5 ACAT1 SNRNP40 ATP6V1G2 PPDPF QARS1
Column: CAS-115-2947-s001.pdf-250-SNORA6

Genes (46): WIPF1 MED26 RPLP1 SLC2A3 MRPL3 MED18 SYT14 INPP5B CATIP ADSS1 HS2ST1 LEPROTL1 TDP2 ZNF334 DDX5 ABCC9 CBY3 SUSD2 ELMO2 SUFU PAQR7 CCDC14 PHETA2 TPD52L2 PIF1 GCDH GK KIF25 DTL RMND5B NR2E1 PPP1R16B MCM3AP FICD RANBP6 RSRC1 HSPBAP1 ERCC6 TMA16 LEPROT COG1 BCL2 AKAP19 SPDYE2B MAGIX POP4
Column: CAS-115-2947-s001.pdf-251-TMEM35B

Genes (47): NUTM2A RBM24 PTPRR PEX10 PAK3 IFNGR2 CSAD DBF4 NMRAL1 LRP1B RDM1 FBXW11 CAT MVB12A FOXJ1 MED25 GOLT1B REPS1 TIFA RNF13 FKBP3 FARSB MPC1 ZSCAN30 POLR3B CEP44 NIPSNAP2 DENND2A ZNF385A NMNAT1 CYP26B1 MAN2A1 EIF5B PARD6G MDFIC TMEM42 MIMS1 PLCB4 LRRC56 SACM1L UQCRFS1 CDHR2 GAGE12H CMAS NOL8 TEF SGMS1
Column: CAS-115-2947-s001.pdf-252-KNOP1

Genes (45): DAAM1 TCP11L1 HSPH1 PANK1 FZD6 NME9 H2BC18 SLC67A2 SCARB2 SNRNP35 RRP8 HACL1 GDPGP1 NBPF9 TTI2 IGSF9B EEIG2 BOLA3 FAM193A HIGD1A PLSCR4 SLC51A PDE3A H4C9 TEX10 NEUROG2 PRKAR2B IST1 GYG1 SIX1 EDRF1 PDSS2 KCNK12 PALB2 MGARP FJX1 SNCA KMT5C FSIP1 FBXL15 MRPL30 CEP76 CSTF1 NAPB FAM186B
Column: CAS-115-2947-s001.pdf-253-PSMD10

Genes (46): IGFBP5 SH2D2A BBS10 FBXW4 FERMT2 PPL CACNA2D4 HESX1 CENPH RNF182 GIT2 CLHC1 CACNA1A LRP12 LNP1 GLCE LTO1 MAP1S HIPK4 ZNF527 ANO7 PIERCE1 ULBP2 LENG9 GTPBP1 SNRNP200 LDHB IFT25 MRPL1 SFPQ NLRP4 CD44 SMCO4 DDA1 CENPW MIF4GD HSPA4 KANSL1 POLR1E MC1R MRPL10 LRP2BP WDR91 ETAA1 CAMK2B CNTNAP3
Column: CAS-115-2947-s001.pdf-254-TMEM135

Genes (48): TARBP2 MRPS28 CCDC77 TAF11 NME4 ZNF669 PKD1L1 HDHD3 GLIS3 ATOSB CYBA C8orf48 NBPF3 SLC44A3 RBM23 STRADB SETMAR NUP88 NARS2 MRPL57 FDPS OGDHL DCHS1 PARP4 OSBPL5 RHOG MAP3K12 ANKRD31 PTPRA KARS1 SEC14L2 RARG PPP2CA C12orf56 TBKBP1 YAP1 OSBPL1A SUPT4H1 FHL1 SLC35B4 SHC3 UBP1 SDHAF1 UTP14A RBM4B BDH1 ATP10D NEDD1
Column: CAS-115-2947-s001.pdf-255-C12orf57

Genes (47): TCF24 ZYG11A FAM53A ZC3H12A SUB1 SEH1L INTS2 SPDYE2 PITRM1 KIDINS220 CCNQ SDC4 RALGPS1 AGPAT5 ZNF761 ITCH NDRG2 WDR24 TESK1 C5AR1 CD47 PLIN3 ZNF436 CPEB4 TAMALIN ARHGAP44 FZD8 RFFL GPR107 CATSPER3 MBLAC1 RAB11FIP4 H3-3A SAP30BP NFKBIZ CDK17 STT3B VCL PABPC4 MPP3 ZNF500 EEA1 DNTTIP1 BTBD7 C19orf73 MCC TM7SF3
Column: CAS-115-2947-s001.pdf-256-ACVR1C

Genes (39): TPD52L1 ZFR ABCD4 H1-10 MICB MKNK2 RHCG TIPIN RILPL2 ABCC10 EEF2K FAM241B SRPK1 CCZ1 ZNF726 ZNF512 PPP2CB EVA1B RPS27L STAT5B MIOX MIA3 ZNF195 NAT1 MLH3 PCGF1 FASTKD3 HIBCH BEST1 R3HDM1 EDF1 NCOR2 ENDOV C4orf54 PRPSAP2 BRPF1 NOP2 PRCC LONRF3
Column: CAS-115-2947-s001.pdf-257-LINC00847

Genes (41): SEMA6A PPP1R9A DCAF1 CRYZ SLC16A5 RUSC1 ECHDC2 CHD6 ENAH TMLHE XDH ACTR3C IGLON5 SMPD2 CT45A1 HUS1 CPOX CEP78 ITGA5 ZNF219 KCNJ3 DNAJC3 ISYNA1 PROSER3 PPP1R12A TEX9 CAMKMT NR2C2 CCDC188 ETV6 TCN2 SLC25A22 PAIP2 GTPBP4 MRPS35 LCMT1 ZNF121 BTBD2 TSPAN13 EYA4 RARRES2
Column: CAS-115-2947-s001.pdf-258-LOC10798

Genes (45): NLGN1 BRD3OS PBX4 IGFBP3 RSPH14 MEAK7 PSMD12 POMC TMEM234 ABHD5 TARS2 BACE2 IREB2 METTL2A CCDC148 ICE1 PLAT KCNJ4 ADAMTS9 BASP1 ZNF134 NNT RCHY1 TRAPPC5 KCNMA1 MOCOS SEC62 SPTBN1 UBE3C SYDE2 OXSM ZNF35 MICALL2 TSKS RASL10A ASPHD2 KDM6A NAPRT MARCHF5 TMEM41A PDLIM4 MRPL54 DIPK2A VMA21 BORCS6
Column: CAS-115-2947-s001.pdf-259-SNORA70

Genes (39): DNAL1 ATG10 MTHFD2 GRB7 GLRX3 AK6 UQCC3 SLC61A1 CLDN4 COX11 LPCAT4 SALL4 DNAJC22 LIPA EFCAB11 C8orf82 LTK HSF2BP RABEP2 TDG VPS33A CCDC88C RAD52 SUPT6H DYNC2I1 LRRC1 CFAP91 EIF4E2 AP1S1 CCDC141 TBC1D24 CARD8 IFT20 GREB1L NEB RAD9B FAM76B NAPEPLD SRSF4
Column: CAS-115-2947-s001.pdf-260-MBIP

Genes (44): LPIN1 GNAQ SLC25A44 ATF1 VAT1 UBA1 SWI5 NPM3 RPSA2 AMACR BMP8B PSMA6 SUCO SORBS1 AQP1 PGM3 PHF10 SYNJ2 AEN KIAA0753 CACNB2 GLUL SLC22A4 GSE1 UBXN8 PIGP MAP1LC3B ATP23 MAPK7 TADA1 PRKACA MORN3 SYNGR3 HOXB6 LYRM2 SIRT4 BMF FDFT1 PHKA1 KXD1 ATAD5 AUTS2 MRPL48 PPP1R14C
Column: CAS-115-2947-s001.pdf-261-HTRA3

Genes (45): IER2 TMC4 KAT5 TAC1 SH3BP5L TBPL1 PTPRF SOBP CIAO1 NSUN6 ZFTA A2M ZNF268 HS6ST2 CENATAC OGFOD1 WDR7 IL17RE MARCHF8 CRTC3 NLGN2 DHDDS FBXO9 HOMER3 ZNF439 LAMA3 ESS2 GUCD1 HNRNPA3 SAP30L LSM8 PLD6 BRF1 HAGHL CDON SH3BP5 SNRPB2 LTBP1 KCNH1 MIEF2 SGCB RTL8C ZMAT2 PTMA ZNF668
Column: CAS-115-2947-s001.pdf-262-KCNQ5-DT

Genes (45): ADAR PACRGL SRRD OSER1 CDH23 SLC25A38 STX18 COA1 BAIAP3 ARL8B SAXO6 CERCAM NXT1 TUBG2 RABL3 NCKIPSD MEF2C SLC16A4 ESRP2 ACSF3 PAPLN VEGFC RYR3 CRYBG1 RPS13 SEPTIN1 POSTN ARMC7 CHFR FAAP24 NBPF14 SLC25A6 VPS52 SATB2 SURF2 ZNF169 THNSL2 PTH2R LIMK2 MEX3D SESN2 C11orf58 PDLIM1 EHHADH GPRC5B
Column: CAS-115-2947-s001.pdf-263-GPX4

Genes (40): ATP5MJ VTCN1 MYO15A EFTUD2 EIF4G2 FMNL1 FBXO4 PDE4D GRAMD1A RPL39L FOXP4 PEX11B STOML1 INPPL1 EXOSC6 DAP3 SNX5 UNC119 ADPRS RANBP9 CENPK DTNBP1 NBPF8 PPEF1 PLCB1 GCM1 OXGR1 PNCK SPINDOC SLC11A1 SLC22A1 EZH1 FBXL4 CD37 LSM12 JPH3 ZNF44 PAQR6 FCGR2B GPM6B
Column: CAS-115-2947-s001.pdf-264-ABCA11P

Genes (44): ERGIC1 KANK1 DFFA IDH3G TSSK4 ATP6V1E2 LOXL3 ADORA2B DNAJB2 GXYLT2 PLEKHN1 SLC41A3 POMZP3 CCDC15 TCEANC2 P2RY1 GPHN CYFIP2 CCDC144A ENTPD8 METTL18 DUSP23 EPHB3 ZNF593 UNC80 NALF1 ADAM23 HEATR5A GATB PDXK STK24 SLC10A3 PSPH SCYL2 IL13RA2 BCL2L11 ATG101 TNK1 DTNB NUDT9 LPL COQ6 TP53 SPCS3
Column: CAS-115-2947-s001.pdf-265-SLC25A16

Genes (45): FAM167A ZNF630 ABCA9 ALDH3B1 STX2 NCAM2 USP51 JPH1 LCLAT1 ZBTB45 SLC35E1 NDUFV2 SHQ1 APBB1 MRPL2 KCNC1 ANAPC10 AKAP13 SLC25A18 ARMC9 DIABLO PSME3 LOX DNAAF3 STAT2 EMC8 CACFD1 ZNF239 MARCHF2 RAF1 SH2D3C STK32C SNX24 GPR3 HFE KSR1 BRD1 PDPK1 PAFAH1B1 PMM1 AMIGO3 PIGS DLST MED21 CARD10
Column: CAS-115-2947-s001.pdf-266-CKLF

Genes (48): SAMD11 HECW2 LRRC43 DNAH1 GSN MAGEB17 ALS2CL CWF19L1 AMZ1 LIFR GMPPA CEACAM1 TFCP2L1 USP54 SLC17A7 LIMD1 ABCB6 NAA10 MAGEA8 SEC22C DHPS COX7C YJU2 EDEM1 ID3 PSMD13 GABRB3 BAK1 TMEM130 HYOU1 L3MBTL3 PHLPP1 PFDN6 WIPI2 TNRC6C RABAC1 CTNNBL1 MED24 H2AC15 RABIF MCIDAS SAMHD1 ANGPTL4 SMG8 PTPRS HYDIN MAGEA6 COX20
Column: CAS-115-2947-s001.pdf-267-PJA1

Genes (38): NRDE2 SLC68A1 EI24 PDHA1 MYPOP BUD13 HENMT1 EMC6 TP63 GRIN3A KCNQ5 NFE2L3 CKAP2 FBXL7 ISG15 RRM1 NEO1 ANXA5 RAD1 ANKRD20A1 BMAL2 TNS2 GLB1L3 NRXN1 TMEM254 NTMT1 ALG14 IGF2BP3 TPK1 RASGEF1A ZNF223 ELOVL5 ZNHIT3 CDK2AP2 HEMK1 TWNK MOB2 HIKESHI
Column: CAS-115-2947-s001.pdf-268-UFSP2

Genes (42): RBSN STK35 TOR1AIP1 PIBF1 ROBO2 DCDC2 PPAN SPOCK3 CEL ALYREF FBXO24 SOHLH1 GNA12 FRMD8 BAG6 PPRC1 RBM15B IGFL2 PGAP3 SEPTIN14 ILRUN CCNB1IP1 TCEA2 TDP1 SPEGNB NKD2 ZNRF2 ZNF180 RAD23A CEP295 KBTBD11 INF2 PKN1 LRMDA PCED1B KLF6 CCDC43 MCMBP DAP ZNF185 ZNF814 CCNH
Column: CAS-115-2947-s001.pdf-269-CDH4

Genes (41): CORO6 NOTCH2 RAP1GAP2 TMEM68 TAB1 NPIPB6 FLRT2 KEL PIN4 DCK PRKD1 ST14 VCPKMT SNU13 ARL6IP6 ZNF496 MPZL1 INA NAE1 NIP7 XPC AKAP17A POLR3G SKIDA1 AMOT JOSD1 TUBGCP5 ZBTB2 TBXA2R CSTPP1 PMEPA1 LRRC37A RFESD LILRB3 MEGF6 RAPH1 CCDC126 ARHGEF33 ICE2 MCTP1 CACNA1B
Column: CAS-115-2947-s001.pdf-270-RNU6-850

Genes (36): NDUFAF1 BCL7A IRAK2 TARS3 COX17 OVGP1 COPS3 GCNT4 CCHCR1 C11orf68 PEX5 TRAFD1 ZNF607 THOC5 YAE1 RIPPLY3 PGGHG GOLGA7B UCP3 ARL8A DDX60 TRAF3 RGS4 CERS6 ANKRD42 ARL2 AKR7L POLG OPLAH CDH11 TSACC IFT172 NAAA ZNF333 CEP126 EVL
Column: CAS-115-2947-s001.pdf-271-IFNAR2

Genes (40): NUDCD2 DHRS7 CDC123 SSTR1 BORCS7 ZBTB8B EXOSC7 UNC5D CDC42EP3 ARGLU1 ZDHHC22 SLC39A10 HINT1 MTHFD1L PDZD8 UBE2Z CDC5L PDCD6 YPEL1 ZNF608 NR6A1 WDR12 AFF2 NDUFA10 LRRC57 UNC93B1 TMEM59L SLITRK4 SPOCK2 ALOX15 DRP2 UBE2G2 AAGAB ASXL1 NECAP1 STX11 FXR2 UBXN4 ZBTB21 FIG4
Column: CAS-115-2947-s001.pdf-272-KCND2

Genes (41): OTUD3 DNAJC13 CENPP CPNE8 ANO9 SMAD6 TTBK2 C8orf33 MED4 HBP1 TTC16 MPC2 PLA2R1 ABCF1 ETFDH HSF2 PISD AKAP9 C19orf18 ING3 FRK AGO4 B3GALNT2 SPAST CACNA1E MBNL3 DPH3 EPC1 BCL2L2 HMCES FOXA1 NFKB1 NBL1 LYPD3 CNOT12 ELP5 COQ9 ZBTB38 C12orf76 MGST1 PYM1
Column: CAS-115-2947-s001.pdf-273-MANEA

Genes (39): DKK2 RAC1 RPL8 PHF2 FKBP14 NBPF1 CDKL2 LSM1 NUAK1 LYSMD2 FAM86B1 BHLHE40 EXOC6B DNAH14 SEC24D CUX1 ALDH5A1 ZNF573 KRT10 RXYLT1 ETS2 FAM185A CT55 WASHC1 TIGD6 TCF4 CNOT8 ETFRF1 MMP16 GYPC ZNF324B COMMD8 MSL2 F8 GPSM3 ANKRD24 SPAG6 CCDC92 RGS12
Column: CAS-115-2947-s001.pdf-274-SEC22B4P

Genes (40): MNT ZNF747 DSCC1 MRTFA MEIS1 MLF2 DROSHA SH2B3 ETV1 DENR KCNJ8 DNAJC2 SEMA3E FOXC1 TSSK6 KMT2D TOR1B RGMB SH3PXD2A CLP1 TOPBP1 CDH8 IL16 SHROOM3 MTMR6 TUBB TPMT NMUR1 MISO1 AMH BCL7B CSPG4 CYP2R1 PPP1R14A EXO1 F8A1 C9orf85 SFRP5 AZI2 ARL17A
Column: CAS-115-2947-s001.pdf-275-TMEM266

Genes (46): PPME1 TAF9B MRPL19 PRR20G SMNDC1 GLB1 GRB14 SCD ZKSCAN3 HOXC4 C1S LARGE1 STRBP UNC45A ZXDB LDAF1 TSKU SLC39A6 MYLIP MYO5C FRZB BRF2 GSTO1 TLCD4 FXN DDX59 MAP4K4 UGGT2 TTC39B HAPLN3 KCTD21 PRRC2B SIM2 TEX2 PPM1E ZBTB18 MAPK13 NTF4 C6orf163 UNK CALML6 RNF14 NINJ1 ZNF584 RNF216 ZNG1F
Column: CAS-115-2947-s001.pdf-276-NDUFB6

Genes (44): AGA ADD1 CDC42BPB MTUS1 DDX60L TSR1 AURKC YIPF1 EVPL ERGIC2 MTAP ANKS6 TRAPPC12 MAT2A TMEM167A TXNDC12 MSANTD3 MBD1 BRCA2 PNPLA4 ZNF649 LRRC14 MB21D2 TSFM ABCB7 UBAP2L HIC2 TRIM3 GSDMB NEDD8 INTS12 RGL1 RELN USP27X ACOT2 CAV2 ZNF713 TRIM44 WNT11 MEST ANAPC16 GNB5 GUCY2D SLC24A1
Column: CAS-115-2947-s001.pdf-277-ATP6V1C1

Genes (46): VPS35 INTS4 ZNF460 SDAD1 INTS9 RBM22 TDRD12 ZNF829 METTL25 ACBD4 ANO10 SLC16A14 WSCD1 STARD10 AKR1E2 HSPA1L BUB1B LGALS1 ADAM33 ZNF746 CLDN12 GDAP1 WASHC3 PHF23 EEF2 IBA57 KLF16 TEX30 CDC42EP1 AADAT GCN1 PINX1 GMDS DMAC2 TRPM7 MYBL1 TRAPPC2B KHK ABLIM1 FAH DNAJC27 NUS1 DARS2 TMUB2 ZNF248 DNAJC17
Column: CAS-115-2947-s001.pdf-278-H2AC4

Genes (56): ATG7 DSEL PPM1F IER5 SLC2A1 ARHGAP26 TIAM1 ZSCAN9 CNKSR3 EIF2B2 RTBDN TTC14 E2F6 TNFAIP2 BTBD1 CLNS1A NDUFA3 ZNF431 TGFB2 MBTPS2 EXD2 COA5 DACT3 CYB5R4 XRN2 YIPF4 ATPAF2 STK10 DHFR2 NAA16 BRD3 CIC NFS1 PBRM1 APOL2 KIF21A HNRNPH3 ATF2 NOVA2 NHERF1 PARD6A ERCC2 STMP1 LRPPRC AIMP1 PLCH1 EFL1 ZNF18 ZFP62 ECI1 LRRC58 CCDC102A FKBPL PDS5A EEF1A2 ZBTB12
Column: CAS-115-2947-s001.pdf-279-RGP1

Genes (49): FBXO10 TMCO6 CHEK2 COQ10A HSD17B14 ABCA7 PPP6R2 GRHPR RNF149 ARF6 DNAJB5 DPEP3 TECPR2 TMOD2 NOP9 PPP6C SSR2 TUBB6 MRPS6 JADE1 SNPH CEPT1 PRPF6 ITSN1 CSPP1 TGFBRAP1 METTL22 GTF2B NDUFB1 PTP4A2 DCTD ZNF354B EMSY SYT15 GOLGA3 TYW2 PPM1H TSLIG1 SPATC1L TAF1B CEP89 FASTKD1 RPS6KA1 RRP12 MKNK1 MST1 BICDL2 SMARCA4 NARS1
Column: CAS-115-2947-s001.pdf-280-IFT22

Genes (31): KCTD6 RIPOR2 AFF3 NBPF4 ZC4H2 SBSPON PAQR8 EPHA3 STK16 ASIC3 C1orf53 FAM241A PDIA2 CCSER1 NFXL1 SMKR1 POU2F2 GJA3 FAAH2 ARHGAP27 ZNF449 TMEM253 CHRM3 GJC2 PRAM1 FANCF HS6ST3 ZNF749 CCDC13 ALLC CXCR4
Column: CAS-115-2947-s001.pdf-281-RNF128

Genes (31): FCGR2A NLRC4 TP53AIP1 HPX PXYLP1 EFCAB8 COL28A1 GREM1 SCNM1 ACP5 RUNX1 VWDE SPNS2 DUSP10 MMP9 RTN1 TMEM238 TPSG1 SAMD15 ZDHHC19 RGCC NEUROD1 PPP1R3G SH2D4B GLDC CLSTN2 C16orf96 NPIPB15 ZFPM2 CYP11A1 TMC8
Column: CAS-115-2947-s001.pdf-282-MIR647

Genes (27): MNS1 HSPA12B DNAI1 SCN9A CABP4 PLAAT1 ADD2 CATSPERQ RSKR FBLN7 MDH1B HHIPL1 VSTM2B PGBD4 RMDN2 CTSK PITX3 AASS TUBA8 GNRH1 SMPDL3B AKAP5 FAXDC2 ANKRD36B STAB1 FAM20C DNAAF8
Column: CAS-115-2947-s001.pdf-283-ZCWPW2

Genes (36): RBKS CCDC154 KRTCAP3 PCGF5 RASEF RGPD4 AQP3 HAUS3 ADGRV1 TSNAXIP1 GALNT13 CCDC183 TGFBR2 ERV3-1 C15orf62 IL1R1 PGPEP1L GRIK5 SH2D7 ABCA13 FAM110B TMEM178A FAM229A HDX SEMA3B SLC26A4 NKD1 TBX19 TMEM62 LRCH1 DEPDC7 PRSS12 GNG3 C2 LBH NABP1
Column: CAS-115-2947-s001.pdf-284-CBLN3

Genes (43): H2AC20 NIN MIS12 GINS1 SLC8A2 CCNO RASGEF1C NIBAN1 MRPS11 CIMAP1D APIP AGBL5 CNFN TBC1D14 AGAP6 DNER COL4A2 KIF26B VDAC3 NEK8 ARMCX4 BCAS4 UGCG DBNDD1 IFIH1 TTLL5 ANGEL1 GPC6 TCFL5 HIVEP2 MYL7 DIRAS3 GGT7 TPRN DRC8 A1BG CLCN5 MED29 GABPB2 ATOSA CLEC11A GOLGB1 IL11RA
Column: CAS-115-2947-s001.pdf-285-LOC73175

Genes (18): DCAF8 DHX33 MBOAT2 TBC1D10A NAIF1 INAFM1 ZBTB37 DPM1 STX17 ZNF589 UBE2L3 CASP3 SEPTIN11 MED20 EIF2A POLI NETO2 CUTC
Column: CAS-115-2947-s001.pdf-286-UVSSA

Paper: PMC11462941 (part 4 of 4)
